Paper: PMC7676602
Source: Rummagene, which extracts columns of genes from supplementary tables. Genes are given as human symbols even where the study used another organism, and not in the table's order.

Column: medi-99-e23314-s006.xlsx-network-Node2
Caption: Supplemental Digital Content
Genes (68): ARHGAP11A BLTP1 CA2 CADM2 CDK1 CDS1 CEP55 CNKSR2 DEPDC1B DKK3 DUSP1 ELOVL4 ENAH EPB41L2 EYA2 FRZB GINS1 GPR137B GRB10 HCN1 IGF2BP1 IGF2BP3 ISL1 KDR KIF21A KIF23 LIFR MAP7 MEF2C MELK MFGE8 MYO6 NAP1L3 NETO1 NFE2L2 NRXN3 PAX6 PCDH9 PCLAF PCP4L1 PCSK2 PDE8B PHYHIPL PODXL PROX1 PVALB RASSF2 RCAN2 RIMS2 RRM2 SALL1 SERTAD4 SGIP1 SGMS1 SORBS2 SPRY2 TAOK3 TFPI2 TMEM47 TNIK TTC39C TTK VAT1L VPS37A VXN WEE1 YPEL2 ZBTB20

Column: medi-99-e23314.nxml--Gene_ID
Caption: that hub genes may cause tumorigenesis of RB through the following pathways: cell cycle, p**5**  Top 10 hub genes with the highest degree of interaction in retinoblastomaCDK1BUB1CCNB2TOP2ACCNB1RRM2KIF11KIF20ANDC80TTK
Genes (10): BUB1 CCNB1 CCNB2 CDK1 KIF11 KIF20A NDC80 RRM2 TOP2A TTK

Column: medi-99-e23314-s002.xlsx-Chart-Transcription_factor; medi-99-e23314-s002.xlsx-Transcription_factor-Dataset_mirnaDiff
Caption: Supplemental Digital Content
Genes (202): ALX1 ARID3A ARNT ASCL2 ATF1 ATF3 ATF4 ATF6 BACH1 BACH2 BARHL1 BARX1 BARX2 BSX CDX2 CEBPA CEBPD CEBPG CREB1 CRX CTCF CUX1 DBX1 DBX2 DLX2 DLX3 DLX5 DMBX1 E2F1 E4F1 EBF1 EGR1 EHF ELF1 ELF2 ELF3 ELF5 ELK1 EN1 EOMES ESR1 ESR2 ESRRA ESX1 ETS1 ETV7 FEV FOS FOSB FOXA1 FOXC1 FOXD1 FOXD3 FOXF2 FOXJ1 FOXJ2 FOXK1 FOXO1 GABPA GATA1 GBX1 GBX2 GFI1 GLI1 GSC GUCY2D HENMT1 HERPUD1 HMX1 HNF1A HNF4A HOXA10 HOXA13 HOXA3 HOXA5 HOXA7 HOXA9 HOXB13 HOXB3 HOXB4 HOXB6 HOXB7 HOXB8 HOXB9 HOXC10 HOXC6 HOXC9 HOXD10 HOXD8 HSF1 INSM1 IRF1 ISL2 ISX ITGAL JDP2 JUN JUNB JUND KLF7 LHX3 LHX4 LHX8 LMO2 MAF MAFB MAFK MEF2A MEIS2 MNX1 MSX1 MSX2 MYC MYF5 NANOG NFE2 NFIC NFYA NHLH1 NKX1-1 NKX2-1 NKX3-1 NKX6-1 NOBOX NR1H3 NR1H4 NR4A2 NR5A1 NR5A2 NR6A1 NRF1 ONECUT1 OTX1 OTX2 PATZ1 PAX2 PAX4 PAX5 PAX6 PAX7 PBX1 PDX1 PHOX2A PITX1 PITX3 PKNOX1 PLAG1 PLAGL1 PLAU POU2F1 POU3F2 POU3F3 POU3F4 POU4F3 POU5F1 POU6F1 PPARA PPARG PRRX1 PRRX2 RAB40B RARA RBPJ REST RFX1 RORA RREB1 RUNX1 RUNX2 RXRA SF1 SIX1 SMAD1 SOAT1 SOX1 SP1 SP4 SPDEF SPI1 SRF STAT1 TAL1 TBX5 TBXT TCF12 TCF3 TEAD1 TFAP2A TFAP4 TGIF1 TLX2 TP53 VAX2 VSX2 WT1 YY1 ZBTB14 ZBTB18 ZEB1 ZIC1 ZNF143 ZNF513
